Paper: PMC5473725
Gene lists read by software from the paper's tables and supplementary files (Rummagene). Names were converted to human gene symbols, whatever the organism studied; row order is not kept.

Column: mmc6.xlsx-Table_S5-Unnamed_3
Caption: 8.38 × 10−6 corrected for 5,966 gene expression probes and HEIDI p > 0.05 (**Table S5**)  Table S5. Gene-Trait Associations Identified with SMR Analysis Using Whole-Blood mQTLs and Blood eQTLs
Genes (17): ABCB9 APEH CDC16 CIAO3 GRINA GTF2B INPP5E LIME1 MAX NFATC3 PLEC PSMA4 PTPRJ RNASET2 SLC22A5 STAT3 UQCC1

Column: mmc6.xlsx-Table_S5-Unnamed_25
Caption: 8.38 × 10−6 corrected for 5,966 gene expression probes and HEIDI p > 0.05 (**Table S5**)  Table S5. Gene-Trait Associations Identified with SMR Analysis Using Whole-Blood mQTLs and Blood eQTLs
Genes (18): ABCB9 APEH CDC16 CIAO3 GRINA GTF2B INPP5E LIME1 MAX MMAB NFATC3 PLEC PSMA4 PTPRJ RNASET2 SLC22A5 STAT3 UQCC1

Column: mmc7.xlsx-Table_S6-Gene
Caption: 0.05 for also having a pleiotropic association involving nine complex traits in fetal brain (**Table S6**)  Table S6. DNA Methylation Sites Associated through mQTLs Identified in Both Whole Blood and Fetal Brain
Genes (12): ADCY3 CHD1L CHRNA5 CIAO3 EFCAB13 JAK2 NEK9 NKX2-3 PSMC3 RBM5 TRIM31 ZAR1

Column: mmc3.xlsx-Table_S2-Gene
Caption: 35,263 DNA methylation sites between 31 complex traits and 1,354 individual DNA methylation sites (**Table S2**)  Table S2. Results from SMR Analysis for All Significant Associations between Complex Traits and DNA MethylationSignificance: p < 1.42 × 10−6
Genes (305): ABO ADAMTS17 ADAMTS2 ADAMTS7 ADAMTSL3 ADCY3 ADCY4 ADCY9 ALPP AMZ1 ANKRD9 ANTKMT AOPEP APEH APOB ARSJ AS3MT ASPNAT B3GNT7 BAHCC1 BAK1 BMP6 BOC BRD3OS BTN1A1 BTN3A2 C2CD2L C2CD4A CAPZB CARMIL2 CBX7 CCDC17 CCL2 CCNL1 CDCA2 CDK4 CELF1 CELSR2 CENPP CENPW CETP CFDP1 CHD1L CHRNA5 CIAO3 CILP2 CKB CLPSL1 CNOT9 CNTNAP1 COA8 COL4A2 COL9A2 COMMD4 COPRS COQ5 CORO7 CPEB4 CPN1 CS CTBP2 CTDSP2 CTSW CYS1 DAAM1 DACT2 DCBLD1 DIS3L2 DNA2 DNAH1 DNAH10 DOC2A DOCK7 DYM EFCAB13 ERF ETV5 ETV6 EVI5 FAAP20 FADS1 FADS2 FAF1 FAM53B FANCE FBXL16 FBXL20 FOSL2 FRK FZD2 GALNT2 GATA4 GATAD2A GCKR GDF5 GFI1 GIP GNA12 GPR31 GPSM1 GRK5 GSDMA GTF2B H2AC13 H4C1 H4C4 H6PD HABP4 HAPLN4 HELZ2 HFE HHEX HHIP HJURP HK3 HLA-G HMGA2 HMGN4 HSD17B2 HTR1D IDO2 IGF2BP3 IGF2R IHH IL27 INPP5E INTS7 IREB2 IRF1 ITPR3 JAK2 JAZF1 JHY KCNJ12 KCTD9 KLF11 LAMB1 LAMC1 LIME1 LMF1 LOXL1 LRP1 LZTS2 MACO1 MAP3K8 MAP6D1 MED1 MEF2D METRN MGAT3 MGST3 MMP9 MT1A MYH7B MYO15A MYO6 NCR3LG1 NDFIP1 NDUFAF1 NEGR1 NEK4 NEK9 NFATC4 NFE2L1 NFKBIA NHEJ1 NICN1 NKX2-3 NMBR NMUR1 NOD2 NOS3 NOTCH1 NRBP1 OBP2B OCA2 OR12D2 OR2B2 OR4C45 ORMDL3 PACSIN1 PACSIN3 PAFAH1B2 PCIF1 PDS5B PER3 PGAP3 PGS1 PHACTR1 PHLDB3 PIEZO1 PIGU PIM3 PITPNM2 PITX1 PLEKHH3 PNKD POM121L2 POU2F3 PPIF PPP1R13B PPP1R16B PREX1 PRMT2IP PRMT7 PRSS16 PSKH1 PSMC3 PTBP2 PXDN QSOX2 RAB40C RAF1 RBM5 REST RHBDL1 RIPOR1 RLBP1 RMC1 RNASET2 RNF186 RPIA RPRD2 RPS6KA1 RPS6KA2 RYBP SBK1 SETD9 SIK1 SIK3 SKI SKOR1 SLC10A4 SLC12A5 SLC22A2 SLC22A3 SLC22A5 SLC25A37 SLC30A3 SMARCA5 SNF8 SNX19 SORT1 SPAG4 SPDEF SPDYC SPPL3 SPTY2D1 STIMATE STMN3 STOML1 STUB1 STX1B SUPT3H SURF6 SYNJ2 SYPL2 TBKBP1 TBL2 TBX2 TEAD1 TESK2 TIGD3 TIMP2 TLR9 TM6SF2 TMEM263 TMEM50A TP53I13 TP53INP2 TPCN2 TRIB1 TRIM27 TRIM31 TRIM40 TRIM8 TRPS1 TTC32 TTLL4 UBA7 UBASH3B UBD UFL1 UQCC2 USP35 USP36 VTA1 WBP1L WDR90 WFIKKN1 XRRA1 YJEFN3 ZAR1 ZBTB38 ZFAT ZFP57 ZFYVE21 ZKSCAN4 ZKSCAN8 ZMIZ1 ZNF575 ZNF664 ZNFX1 ZSCAN16 ZSCAN23
